Paper: PMC9241446 (part 18 of 50)
Source: Rummagene, which extracts columns of genes from supplementary tables. Genes are given as human symbols even where the study used another organism, and not in the table's order.

Column: DataSheet_1.xlsx-Supplementary_file_1-Unnamed_38
Caption: R-packages limma (28) and clusterProfiler (29) respectively. The gene set libraries for GSEA ( **Supplementary File 1**)  Gene set library for GSEA  Click here for additional data file
Genes (1159): LIPI, FGFR2, PLPP2, KMT5A, FZD9, SLC1A5, WDR6, CYP27A1, USP47, SLC16A13, LDLR, PDCD11, FZR1, POLN, RUVBL1, RAB27A, GDF2, CDKN2C, EXOSC7, NTRK1, INSR, SLC32A1, ZC3H12A, S1PR2, RNF207, KIFAP3, PTPRB, RNF152, EIF3E, CARD11, COX18, SLC25A44, CCDC88A, PTK2, TSPOAP1, ADH5, CLASP2, BLK, RIPK1, OCM2, CSMD3, CTU2, PTCH1, ADRB2, AREG, GALNT9, KIF17, SLCO1B3, PLCB3, CHEK1, PPT1, PSMD2, EGFR, RBBP8, GADD45A, SAP130, SH2D1B, TAB1, HNF4A, INSL6, RRP1B, VASN, E2F1, EPHA10, RBPMS, ATP6V1C2, CLTRN, SYT1, UTP18, ABCA2, APOH, SRR, BCL11A, SEH1L, SCN1B, RAB21, PLK3, PLA2G4D, MCL1, STT3B, COX6A1, VTA1, SRPK1, PRKCG, NSF, GALNT17, P2RY11, CAPN1, SMPD3, NEDD4L, MYH14, HES1, GFI1, CXCL1, SBF2, TCOF1, PGAM2, TRIM6, MYO5A, UCHL1, TBK1, NDUFB10, CCR2, ROBO1, TAF13, NCOA2, GADD45B, GRM3, NUF2, ADCY9, CDK5RAP3, SIAH2, HDAC6, RPL15, LIPF, IL12RB1, ZAP70, ACE2, RBM15B, TRPC5, GPR156, TOPBP1, RNF111, OTOA, CACNB2, ALDH5A1, MARCKSL1, POLD3, LAMC2, SLC9A1, PCK2, HLA-DPB1, AKT1, FOS, DDX25, SLK, MAPK1, RAB13, ST18, TSLP, SLC11A2, PDGFB, CRIPTO, ANGPTL3, PHACTR4, KIF14, PROC, CXCL16, FERMT2, KCTD13, RPS27A, MAPK3, SYK, TFDP1, GNB5, PRKCB, PIP4K2A, SH3BP4, ALDH3A2, PSMD6, NKD2, IL12B, USP33, BMPR2, CCL3, SSH2, LIPG, ADIPOQ, STARD8, ACSM6, RAB3IP, PSMD9, GPN1, RELN, TIMP3, KNG1, ADCY2, CLSTN3, MYL11, GZMA, RPS27, IGBP1, JUND, RPL19, AZIN1, DLG4, NDUFB4, GNPAT, IGFBP3, RAD51AP1, CAMK2N1, MEIOSIN, CREB1, PPID, IL1RAPL1, PTGES, TAF1, OPA1, TRAPPC12, HSP90B1, TAF9B, ADAT2, RAET1L, PPM1A, PRKCA, ALDH7A1, TMEM165, ACKR1, FMR1, PRF1, CXCL8, PAK3, ADCY6, FOXQ1, WNT10B, STIL, PRKD1, RGPD4, CDH5, PLTP, GTF3A, ANKRD1, FZD7, LRRC4B, FLT3LG, MYOC, GABARAP, SLIT3, TMED9, GNG11, STXBP6, NEU2, S1PR4, KLF13, IGF2, CFC1B, PDCD10, DOCK11, F2R, CCL25, RTEL1, RIOK2, SERPINF2, PTGDR, RRM2, GCLM, NEDD4, CIB1, CEACAM16, FPR3, RASSF9, TAF1D, SNX27, BOK, LDHA, PHKA1, HTR6, POLD2, PSMD7, XRCC2, PSMA7, TIMM10B, HECW1, MAGED1, NFKB2, CDC42EP3, TNN, GDF9, DUSP5, ADORA1, S1PR1, PMVK, CAPN3, SCN9A, USP17L24, TIMM8B, SMARCAD1, FGF17, MAP4K1, LYAR, STX5, MYH10, TBCD, FZD2, TCF7, SUSD6, MPZ, RPA1, IER3, MCAT, GPC1, ARHGEF11, CDC26, EDNRB, ARAF, RARS1, EZH2, XBP1, TFB2M, PTK6, EMB, KIF9, FASLG, CA2, NUMA1, LRP1, TCF7L1, RNMT, SPAST, FGF18, KCND3, JAG1, SOD1, NTF4, LRRC4C, PDCD6, PDE4B, RGS20, SLC22A4, ASAP1, DEFB130A, PIP4K2C, RPS3, PSMA3, MAP3K7, MAP2K7, FCHSD2, TBC1D17, RAP1A, KIF25, IRAK2, CSRP3, FADD, KPNB1, PRX, NCDN, CCND1, GTF2H4, LGALS9, NRAS, ZNF16, BRINP3, PDE4D, FOXB1, AURKB, SUCO, WNT3A, PPP3CB, NDNF, OGFOD1, CBFA2T3, TIMP2, FMNL1, PRKCE, MVB12B, COPS7B, NUP88, ST3GAL5, CMKLR1, ELL3, GPLD1, DAXX, APP, EFNB2, COL1A1, CST3, CPTP, TRIM28, E2F2, SMPD4, MT-ND4, CTSG, RPS5, DECR1, COL11A2, ARHGAP36, KLF10, DRD3, POLR2D, IDH2, OSBPL7, CCL14, MST1R, CA6, IFT20, CEL, FOXE3, RABGAP1, ATP6V0E1, MYC, AAAS, SESN2, DGKZ, GPC5, COMP, ERCC1, PDE1B, RPL18, SDC2, PLAAT3, CDC42, GFAP, NOP14, NLRP6, ST3GAL4, PPP1R7, CLU, DLL4, PADI6, RPS14, GPR183, TNNI1, FAM111A, CD36, FZD5, GSTK1, BNIP3, TBL1Y, KCND2, GGT1, KCNJ2, DHX32, CCL3L1, TOM1L1, VTI1B, CALM1, RIPK2, TDO2, CCL1, DYNC1I2, EXOSC9, STX4, PRKCI, RABGAP1L, SP100, PRKACA, ABCB7, RASGRP1, CST1, CDH2, AP2B1, TMEM132D, SMAD3, CETP, MKS1, PLA2G4F, AKAP13, TSPYL5, E2F7, STOX1, NTF3, ENO1, ARFGAP1, EPS15, NREP, SPRN, DPYSL3, CELSR2, NGFR, ANKLE1, LHPP, ERBB4, FHL1, TREM2, SGCZ, TYMS, CDC23, ANKRD11, IL12A, RAB11FIP3, AFAP1L2, CCL26, CPXM1, FGB, LCE3E, SYT17, COL2A1, CNN2, RAD51, CREB3L2, YAF2, PGLYRP4, SMCO3, DGKQ, CFH, UBE2L6, PARD3, CAPRIN2, OR5M11, RECQL4, MEIOB, KIF5B, EXOSC1, KMT2E, MTA3, TP63, IFNGR1, PRKCD, CXCL3, EPHX2, TIMM50, NCKAP1L, SOX7, SCP2, UHMK1, RBBP7, NUP188, DMTN, ODF2, PRKCZ, NPR1, PSMD3, COMT, AKT3, PGK1, SRD5A1, SERPINB3, PLK1, HES5, RORA, PSME4, APOBEC3G, TOP3B, RBM8A, PTK2B, TEN1, HMOX1, TP73, TBC1D8B, CHORDC1, RNF7, ATG101, PCF11, HDAC8, MICALL2, TPM1, LEMD3, GBP1, SYT7, PDIA4, TMED2, CD86, SYNDIG1, FCER1G, PPIAL4D, ERLIN1, CD34, MYLK, S100A12, PTCHD1, SFRP1, ASAP2, ZFPM1, TBP, TSPYL2, HSPA4L, SYT5, B2M, PGM1, CHST15, CDC14C, ACTL6A, DYNC1I1, RBM3, AP2S1, SNX3, BACH2, HMCN2, BMP2K, NUP62, PTGS2, ABLIM3, CEP76, ESR2, MGAT4A, CREBBP, MFN1, GAD2, NHERF1, DLL1, PAK1, SLC38A5, SLC30A5, RAB29, HLA-C, SPOCK2, MIF, PSMD4, PNPLA2, RPL14, PBRM1, POLD4, ESRRA, ACVRL1, VCL, ATP1A1, ELAPOR1, SPG11, ATP5PD, BRSK2, BTRC, SYNJ2, SLC22A7, LAMP3, KCNMB2, FLRT3, SPIRE1, PCGF2, ARV1, POLR2G, MME, MARK1, H3C1, PRKD2, NDRG1, LY6G6D, PIK3R1, VCP, USP6NL, MAP9, FZD3, DPH3, DAPK3, HSPB1, PSMD1, RTP3, CFL2, NR2F2, WASF2, RGCC, CSNK1D, RPL41, FBXO43, NEK6, DAPK1, JUN, ARG2, SOCS5, CTSC, CFI, VPS37D, FGG, SLC11A1, BLTP1, CREB3L3, ENG, JADE3, IGF1, GPATCH1, PLS3, KLHL17, TMEM127, BASP1, PECR, CPAMD8, PCNT, HPSE, SUPV3L1, LSM10, MAP3K5, SLC36A2, PUM2, AKT2, NBAS, TIPE1, FBXO6, CHUK, TRAF6, SIRPA, SLX4, CSNK2B, PSMD8, FGFR1, IL1RAP, OPN1MW3, CCNB1, WHRN, RPL31, SERPING1, FKBP1A, CREB3L1, LTC4S, CXCL17, DUSP29, KCNJ4, DHX36, TBL1X, CDK5RAP2, SHH, FASTKD5, ARHGAP44, PDGFA, RPS29, TEX19, DCAF4, IFT52, SMAD2, VNN1, POLL, BCL10, GOLGA2, PPP6R3, METTL16, CYP11A1, CHPF2, PDXP, ZC3H10, MFN2, ERBB3, NPHP3, MAP2K2, RWDD3, LONP1, TOPORS, AKR1C3, FGR, KIF3C, NRGN, IP6K1, HK1, DACT1, ITSN1, ACAA2, SASH1, KLHL41, PPARGC1A, GNG4, PRKCQ, BDKRB2, AKR1C1, NLRP5, ANK1, SCN3B, NCSTN, SCGN, ADAMTS18, TNF, CDC73, SDK2, CDKN2B, SLIT2, PLPP5, SNRPD3, MTERF3, ALG6, LOXL2, ACACB, GABARAPL2, BAZ2A, XRCC6, WNT10A, TNNT2, BEST1, ZNF746, RNF31, UBXN4, MYPN, NXF2, CCL5, MAP4, YTHDF3, PUM3, NRIP1, ACTB, OAZ2, AAMDC, THADA, TNFRSF17, AP3D1, MRPL43, HRAS, LMF2, IFI16, ALDH1A3, ORC6, TIPIN, UGT1A1, DNM1L, PPP1R11, RACGAP1, CCL15, VIL1, PAXIP1, CREB3L4, RAG2, RILP, TAF1C, PSMD5, GNGT2, ETFA, MYBPH, DBT, SLC18A2, SQLE, NDUFV2, EVI2B, ITCH, IGF1R, ADGRG1, SNW1, AMELX, PYCARD, ADCY8, ACACA, NDUFB5, DHX16, EXOSC10, ICAM4, KDR, MNDA, PLCB4, AGPAT5, ARHGDIB, NTRK2, DUSP15, TLR4, FDFT1, ZFYVE28, MYO18A, GTF2A2, HK2, DDT, GDF6, AUTS2, RPS15A, ZMYM3, NCOA3, RSPH4A, TRIM27, SPPL2A, CNPY3, FGA, GRM8, GNG3, FRAT2, CASP5, CCR5, SYVN1, APOE, THY1, PCMT1, FXR2, EGLN2, SNF8, COX8A, KLHL32, NUP155, FGF22, TAB2, NKX2-5, FLRT2, SLC6A12, SULF1, SETX, CCL4, SNCAIP, ATXN3, HEPH, BBS5, DLC1, ASIC1, PAK6, PARP1, CSF3R, PNPLA4, SORT1, CCNH, UBB, BRCA1, LSM11, TMEM163, STK4, ST8SIA3, SRSF2, KISS1R, SLC16A8, UGT2A3, ENO3, TBC1D2, CERS4, ITIH2, NR1D1, H2AX, ADORA3, PHB1, NKX2-1, PARP14, BCL2L1, PDIA3, CD274, ANAPC16, PDE8B, ADAMTS9, OPN5, BID, EIF4EBP1, BCAS3, SDCBP, CCR7, LTBR, SMAD6, HOXA7, IRAK3, MRPL27, UIMC1, GRB2, PEX11B, TRRAP, BIN3, CHP2, AVPR2, SLC12A8, SCFD1, OLR1, IP6K3, SOX8, ZRANB1, NEUROD1, PPIAL4E, ITGB2, RAD52, TMEM86B, CYP1B1, GNGT1, OR10C1, LPXN, UGP2, SET, PPP1CC, GZMB, MYO19, CAMK2G, APPBP2, UNC119, S100A10, UBE2L3, NLRP2, NUP85, TCN2, PGA5, CLN3, SLC34A2, CASC3, TFRC, OR10T2, PKD2L1, FYN, CCN1, RPS19, GNG7, PAQR7, ANO6, MT-ND2, JAK2, E2F3, HADHB, UBC, CCKAR, NODAL, HS6ST1, SOX4, WFS1, ACP5, AMACR, FZD1, ARNT, NT5C, TPR, PMAIP1, TNFSF10, HSPA13, INPP4A, SLC38A11, IMPG1, ECI1, SMS, CNOT6L, ELOVL6, TCF7L2, TNFSF15, WWP2, FGD4, ADCY3, SLC22A10, NBN, CASP8, HPN, TRIM37, MRPS6, GPER1, ACER1, TLE5, FBXO7, TENT5A, ADAM17, PACSIN2, PREX1, BRAP, SCN3A, CLTA, FGF2, CCND2, PIK3R2, PIAS2, PLA2G5, CHMP3, PF4, SLC39A3, ZFP36, ATP1A3, PLA2G4C, STAT6, DUSP12, SERPINA1, ATP8B2, S100A11, LPAR1, NTN4, CBARP, ALDH3B2, ADCY7, TTC3, FASN, PROX1, GCLC, RIDA, ING4, DZIP1L, ZDHHC11, NEDD8, H2AC12, TOB1, PRKCH, TRIM21, CBFA2T2, MT1M, BRAF, RAE1, ZFP36L1, EEF2, TBC1D10A, ITGB1, MAN2A2, SLC17A7, BGN, SAP18, TIPE2, SURF1, B3GALT2, SLC43A1, BATF3, PSMB11, TNFRSF4, STAT3, PDPK1, AKR1C8, SMN1, DVL1, GATA3, LCE1D, CSNK1E, FA2H, NFKB1, CRHBP, TOP2A, TP53INP2, FGF20, GBA2, SEC14L3, NUP107, FANCE, ABL1, PABPN1, ROMO1, POLR2I, HEY2, CCL2, TBX20, PLAUR, BTN2A1, PRDX3, VAPA, PPIP5K1, PRKACB, EDARADD, HSF1, BMF, TIMP1, C5AR1, BCL2L11, RIMKLB, PDGFC, NR2F1, TXN2, CTSS, IGFLR1, RNF168, VAMP2, MRPL9, E2F5, TENM4, SPTBN1, EPPIN, PLEKHJ1, DENND5A, NOXA1, LGALS8, NIBAN1, RANBP3L, AP3S2, CASP7, ANXA6, POF1B, DRD2, SNRPD1, DIS3L, ECT2, ASTL, WNT1, BBS4, GHSR, CLDN1, SC5D, RAB4B, NXF1, ROGDI, SPRED1, ATP2C1, CCL24, PACSIN1, SNCA, CHST9, VTI1A, SPP1, CPNE1, UGCG, GTSE1, RHOA, LATS2, CAPZB, CCL11, FDPS, CCL7, SYNGR3, MLLT11, SLC39A6, FARS2, NOG, RXRA, NGF, STMN2, MAGOH, FOXJ2, CEMIP2, H2BC21, DVL2, HTR2C, LRP5, VDAC3

Column: DataSheet_1.xlsx-Supplementary_file_1-Unnamed_39
Caption: R-packages limma (28) and clusterProfiler (29) respectively. The gene set libraries for GSEA ( **Supplementary File 1**)  Gene set library for GSEA  Click here for additional data file
Genes (1148): PAXIP1, MAP9, LCE3B, RANBP3L, ATF2, CRLF2, TSKS, CYP4F2, GNG4, DEAF1, SSH1, NXPH2, ROCK1, FGF10, DAXX, SNUPN, CCND1, VPS13A, CSNK1D, SESN2, GNB4, MARK4, SIRPG, TARS1, ARHGEF11, WNT10B, SNX4, CARD18, HLA-A, WASHC4, SKIC3, TP53INP2, EGR3, DCAF5, FRAT2, ATP2B4, DDX17, TIPE2, RAE1, DIS3L2, WRN, IFNL3, ISCA1, OPN1MW, ADCY7, BCL2L10, NR1D1, SYNJ1, PER2, CLASP2, HTRA2, CCNH, THAP12, GHSR, ASPH, UBASH3A, TGS1, KCNJ3, PLK3, PSMB3, RAC1, ANKMY2, P2RX7, ABR, BMI1, SLC41A1, NHEJ1, RNF216, COPS7A, FBN2, RUNX1T1, PPP1R1A, STMN4, HSPG2, ING5, HES5, ROMO1, HDAC1, STAT6, CROCC, DEFB106A, RAD18, NGFR, STRA6, NKTR, CDCA8, SNCA, CDIP1, RIPK1, PDCD10, VAPB, POLH, SMAD7, WWP2, FDFT1, CASP8, TIMP3, UIMC1, PPP4R4, EYA1, KIF5B, AAAS, SUZ12, OPN4, KCNMB1, ATF4, TP73, NT5E, INPP4B, TM7SF2, PLA2G4D, NIPBL, NPTX2, TRIM25, CASP10, STOX1, ACTL6B, ERCC4, SRSF10, CTU1, RAB11FIP4, PRKCQ, PLIN5, STX3, BLOC1S3, H1-6, BSG, DVL3, BCL10, SPDYE16, METTL1, PSMD2, ZNF143, FLVCR1, TRPM1, PARK7, LCE1B, MYOM3, GATA6, APH1B, TMED9, POLR2D, MYC, CMKLR1, BTK, MARS2, DHX35, FRZB, ABL1, CTSC, ALDH3B1, C1QBP, PARP10, FLOT1, LY86, TBC1D16, TIMP2, ADAT1, ARAF, RIMKLA, PRG2, NLRP7, SRC, GNG3, ATP1A3, LCN2, AURKB, HYAL2, MRPL24, JAK2, C3AR1, MDH2, AIMP2, NOTCH3, MAP2K1, HLA-C, NCSTN, RASSF9, LSM10, FANCG, IL4R, FADS1, OIP5, PREX1, CLASP1, ZIC3, PLA2G4C, CREB3L4, OXER1, ARRB1, COG3, PSMD6, NCF2, FBXO5, BAG5, H3C15, TRA2B, CAPN1, CALCRL, ACSS1, RALY, NEK7, CD40, WNT4, MICALL2, FXR1, PACSIN3, CASQ1, PKLR, NPC1L1, NTF3, PRF1, XPA, NLGN4X, HMBOX1, APOM, SLC11A1, CD86, DOCK10, MSX1, SNRPD1, PTTG1, ACSBG2, PRKCH, RAF1, FGFR4, SDC1, CSN3, NLGN1, HNRNPU, TBK1, FXYD1, C4B, EVC, CERS5, DYNLL1, HPSE, PRKCD, FRMD3, SERPINA1, NGF, SULT2B1, CYP1B1, INSR, GABRR3, APOL3, SEC22A, BCLAF1, KIT, ESYT3, EIF6, IRAK2, PIAS2, EXT1, RNF19B, TNK1, RPL18, IL23R, SFN, NKX2-5, APOE, CNOT6L, CDC23, NKAIN1, CREB3, SLC22A10, ATXN7L3, PTK7, ADCY2, TM7SF3, PCLAF, PPP1R26, RPA3, RAMP2, ABCA4, VAMP2, TBX1, GAK, SLC22A11, HSPB1, SCN1B, MRPS11, GTSE1, CXADR, MIF, SESN3, MED18, PNPO, PDE4D, TERF1, LTO1, SNRPD3, PSMF1, FERMT2, POLR2H, PLK1, SLC22A6, HGF, GRM5, RASGRP1, MC1R, ST3GAL5, HEY1, ZNF423, AZU1, CFI, PARD6A, SHARPIN, TIMM8B, KIF3B, EHD1, ZNF496, DLL4, PUM1, HAS2, MVB12A, FZD6, RPL17, TIMP4, CSNK1E, HLA-G, LCE1F, RNF115, PIK3R3, GRB2, ACSF3, LUC7L, MUC7, PRKACA, CDH4, RGPD4, CEP192, YARS2, AKT1, CNTF, E2F1, PRKAG1, NTRK3, TMPRSS2, SCN2B, ADAM15, RASGEF1A, SLN, RPL14, FGF16, ARPC4, ZNF16, VAPA, FZD4, NLRP6, GABARAPL1, TXN, SOD2, ZFPM1, GRIN2B, TNFSF18, PLA2G4A, MAP2K5, SMAD2, PHKA2, MGARP, GUF1, PDIA3, MIS18BP1, PTN, DYNC2LI1, ANK1, STYK1, RDH11, MCPH1, TCF7L1, PTGFR, MEIOB, PSMA6, ATP6V0A2, OR52B4, NKX3-1, APBB2, ING3, PRKD1, CTSH, F2R, PROS1, B4GALT7, PDPN, EFL1, PAK6, PKHD1, NRTN, JPH2, FYN, CACNB3, C2CD4D, CPB2, WNT2, SNX25, TUBG2, CDH22, CD151, IFIH1, DAB2IP, SYT4, SELE, NPFFR1, NDUFB4, CDKN2B, CCNO, SLAMF6, NDUFV3, CCDC125, TNNI3, UBE2E3, ITCH, AKR1C3, RRP36, ADCY6, ALDH5A1, ZC3H3, MDH1, SERPINB4, LIMD1, PPARGC1A, BECN1, MLLT11, CFAP53, MBNL1, TREML1, MED30, ST8SIA4, CALCA, PIK3R1, CERS2, VPS16, BLM, MGST3, SLIT2, CNGA1, SAMM50, MAP3K5, RBM11, ADAMTS12, GLIPR2, PREPL, TRAF3, MYH14, CCNB2, ST3GAL4, USP2, EIF4G3, IMMP2L, CORO1C, ARNT2, GPER1, CDH10, GAA, STX12, SPAG9, LIPH, ELAVL1, PDE12, CSF3, KDM6B, PAK2, EXOSC6, NDOR1, CAD, PPP3CA, FGF4, NUP88, E2F7, RIOK1, WNT3A, RHOA, PLA2G15, GSDMD, GDF2, CCL15, SRGAP2C, FGFR1, NFKBIL1, CCL23, SYT1, DMPK, PRKCB, APOL1, ARHGAP40, CNOT12, SERPINF2, WNT10A, PYM1, FGFR2, ROBO2, FIS1, PROX1, NRAS, MET, ATP6V1G3, PEDS1-UBE2V1, SASH1, NUP43, GDF9, DAPK3, CCL19, NDUFA11, CTSL, RBPMS, DEFB114, PLSCR1, IFI16, SPP1, VPS37D, RAB6B, NR0B2, RPL41, TAB2, PSMD8, GTF2H5, SCARB1, CLP1, FOXO4, SIX1, PDGFB, DSCAM, RELN, NLRP9, RBBP7, SOST, PDE8A, ATG7, CYB5R3, F2RL3, ADRA1B, SLC16A13, IL11, SYK, PRKCG, IFT74, BCAM, FOSB, SCUBE1, CSTL1, FFAR4, PFKL, HSF1, TAF15, TINF2, NDUFV2, PRKG2, DBNL, GNG2, C1QTNF4, ST3GAL1, CDC42, ABCA1, TDO2, IGF2, EGFR, LRP1, SLC25A43, PRKAR1B, NELFB, LY6G6C, IDH1, HERC5, LEMD2, CACNB1, RBPMS2, CHEK2, MBD4, FGF2, CPNE1, SMAD3, CEP57, MIDN, ETFB, AKT3, OSBPL7, HYAL1, UBASH3B, RAD50, TDRD7, ARHGAP39, ASPN, UBE3C, NT5M, CHMP2A, MAP3K7, ATP5ME, IL12B, LATS1, KCNH2, TRIM62, SETD2, OR2J3, BGN, NDUFB10, TRIM71, XRCC5, SV2C, RRM2, DFFA, LAMP1, EIF2S1, TSPAN7, PSMD5, GSTT2, CDKN2C, CCL3L1, MME, PRSS3, DYRK1A, ATP6AP1, AGXT2, BTC, GPAM, LRRTM4, OAZ3, EIF4E, CA6, RXRA, TJP1, RPP40, IFNGR2, NUP153, ADCY8, PLD4, EGR2, PARP14, IMPG2, CSF1R, SMAD6, VPS11, FBXL22, KNSTRN, NLRP3, SC5D, HIF1A, PRKCA, DACT1, LCK, TAF1C, CTSV, SLC9A2, BNIP3L, WNT7B, TUBB6, LATS2, TRMT112, PGF, AP3M1, DGKI, USP33, COG7, POM121L2, ATG3, ANKRD2, PLAUR, DAPP1, ARFGAP1, ATP5F1E, NKX2-6, NEDD4L, CACNB2, SUPV3L1, TNFSF10, IL10, AGAP5, FBLIM1, DVL1, LRP4, PTGIS, FLRT1, PDHA1, VDAC2, EP300, ITPR1, HPGDS, IGF1, GTF2H3, NBN, PSMA4, GOLPH3, SACK1D, P2RX4, GLRA1, SPN, SGTA, BMPR2, ATP4A, DRD2, CTDSP2, MRPL40, KIAA0319, CCL13, TRIO, MAP1LC3C, TRDN, HSPB7, TGFA, YTHDF2, TBCK, PFKP, NXF3, UBE2L3, SAA1, RPS3, MIGA2, AASDHPPT, ADCY9, HCK, HPN, NKX2-2, HS6ST2, TPR, MYOC, DEFB118, IMPA1, PSME4, DLX1, PSMD1, CTSK, RLN2, PARL, BAIAP2L1, RACGAP1, MGRN1, VNN2, PTK2, PREX2, EIF2B2, TBXAS1, DHX37, PPM1A, YWHAQ, HMOX1, ERBB2, PSMD3, ARHGEF16, TSFM, CCL4L1, PIP5K1C, MAK, DRD1, SOD1, MARK2, HRAS, CARD11, BTRC, PLA2G6, CCN2, ECT2, C5AR1, SCN5A, MTHFR, KYNU, POLD1, SGPL1, ENSA, NRSN1, CAPN2, TATDN2, CDH3, CNEP1R1, PPARG, FA2H, PSAP, JAK3, H2AX, NXF1, CREB3L3, UGT2A2, AIM2, LDLR, SIRT1, NKD2, DAPK1, E2F2, SLC26A3, NLRP8, CHORDC1, POLR1F, GSTO2, ATP6V1B1, B3GALT6, GALNT16, PSME2, CTPS1, MSTN, BCL2L13, COL4A3, LPAR1, GNB1, APOC3, EFNB1, EXOSC4, CD80, ABTB1, CFLAR, MEA1, RAB5A, ESPN, MLXIPL, PCYT1B, BAZ1A, TNF, OSBPL5, RNF168, NOCT, HECTD4, ST3GAL6, MTR, RCC1, GPLD1, ZC3H7B, AKT2, GDF3, TPM1, IRAK3, SLC5A5, PLCG1, POLG, PRKAA1, INTS2, ALDH9A1, TSLP, TNNI2, ST6GAL2, PTGS2, RBM14, THEM4, ADRA2A, NSMCE3, WNT1, BACE2, SLC1A1, CD81, CHEK1, RPS27A, SLC39A8, ANK3, IGFBP1, RAB9A, IQSEC3, SLC39A2, AREG, EDN1, TRIM2, ANP32A, PAF1, VHL, TMEM165, ZMYM4, OR5M10, PDGFC, MRPL23, PIPOX, CDC42EP2, ACMSD, CCR7, SMC3, POPDC1, MAP3K14, ATF5, FADD, STAP1, DUSP15, FLT3LG, HABP4, E2F3, GHRL, EPRS1, PIDD1, TAGLN3, DDX4, GBA3, XRCC1, MBD1, KCNMB3, BBS4, ZFP36L2, PPIAL4C, NTRK1, LRGUK, PLCE1, MBIP, HSPH1, RAB27B, EMC6, MAP2K3, PPP1R2B, OMP, ZNF263, NPLOC4, ZNF346, DLG1, CCL5, CFH, ACTL6A, TNFRSF8, ACSM5, ADGRA2, FOXE3, GRIA4, RPS2, ABCB8, CYP2W1, FZD3, PADI2, TNNT1, RABGGTA, ALDH3A2, HOXA11, BCL2L1, TMEM200A, TRPM3, NLRP4, ZDHHC1, MINK1, PACSIN2, RPGR, BRINP2, CHAC2, FTSJ1, FBXO39, PRKCZ, PDE6A, POLL, CCL2, FGF20, ANKRD6, MCAT, TP53BP2, TFDP2, AP2S1, TRAF1, ACTB, NCOA1, NR4A3, UBXN6, JAG1, YKT6, MT-ND4, C1GALT1, HDHD2, PARP1, MYB, GJA1, LGALS1, ACSM1, ZKSCAN4, CDKN2D, PLK2, CEP290, EZR, PLA2G7, HBS1L, KLHL10, PKIB, HES1, ELANE, RIMBP3B, HOGA1, DZIP1, ANO10, POLD3, SPTLC1, LHCGR, RXRG, SLC43A2, VPS37C, RPS19, SEMA7A, XBP1, ROGDI, PARD6B, XRCC6, ORMDL3, GRM7, TRIM28, SNRNP40, CCL3, CREB3L2, PDE6B, DHX33, GBA2, DAG1, MUC1, CREBBP, PREP, PDS5A, CCL24, AFAP1L1, RIGI, FTH1, PITPNM2, GADD45A, PNPLA5, LIPI, TAGLN2, MYLK2, PRKCI, CYP2J2, SNRNP70, SLC16A12, CHUK, COMMD1, KLHL41, PUM2, MT-ND3, GRB7, PRMT1, NPAS2, NR2F2, AHR, EPS15, LPAR4, S100A10, SLC17A8, ORC5, TBX20, PRDX3, HOXA7, ZNF12, CDC27, PRC1, CCL14, MAPK1, ECI2, NLRC3, KRAS, USP30, RRP8, OR4D11, HCFC1, ABTB2, GPR143, EIF5B, ITSN1, SRPK2, PLA2G4E, FZD1, NXF2, HNF1B, ANK2, NOS1, KMT5A, FGA, GREM1, EPO, AMER1, CLDN6, ATXN2, CPNE3, EYA4, MIOS, SHB, UBC, SIRPA, TNFSF15, NUP155, ITPR3, YWHAH, KNDC1, SLC34A1, LOXL4, PLS1, MTA1, ERBB4, IGFBP5, AKR1C1, IFNB1, MGAT4B, AQP1, EXOSC9, CCR9, RPS28, DVL2, SRSF1, SNX9, RXFP2, SLC30A7, ZBTB1, GCGR, RBBP8, RPL4, NFKB1, CDK20, TRAPPC3, LTC4S, TIRAP, SPRN, ITGB3, GDF6, SIX4, SNX3, DIAPH1, ARFIP2, TUT7, SOX9, MYD88, ENO2, STXBP6, CCDC93, FZD2, SMAD4, PCK2, FGD5, PRKCE, IL17RB, SLC22A5, BAP1, CSPP1, SYT11, ATP2C1, NPPA, DHX9, VPS4A, FOXF1, TRPC3, HADHA, HEY2, ISG20, DHX38, KLF4, BLNK, SPOCK1, RPL23A, M6PR, SLC26A11, RABL2A, LARS2, PNP, CDKN2A, NUP62, TBCD, TNFRSF10B, RPS15A, HPS4, INCA1, PSMD4, PLA2G10, CALML4, PDCD11, GPR33, GOT1, ZNF148, NEXN, OPCML

Column: DataSheet_1.xlsx-Supplementary_file_1-Unnamed_40
Caption: R-packages limma (28) and clusterProfiler (29) respectively. The gene set libraries for GSEA ( **Supplementary File 1**)  Gene set library for GSEA  Click here for additional data file
Genes (1114): ST8SIA5, CHCHD4, RPL41, IL17RB, HAND1, IFIT2, FBLN5, PCK1, STUB1, GNG3, TUBB6, RBBP8, WNK3, NRP1, B3GALT5, ACSBG1, AP2B1, RB1CC1, TAF1A, ABL2, PSMD1, BAG5, XRCC2, ACOXL, GPR101, MAP3K7, HSP90B1, FERMT3, GYPA, F2R, PAQR6, PLK5, LGMN, BAZ1B, PAPSS1, PLA2G4B, IBTK, GNB3, SLC35F1, SCEL, RTP4, TFG, RRP36, LIPC, KAT7, E2F3, PLPP1, TNNT1, ARSB, SETX, RAP1A, SOCS6, CLP1, RNF139, ATP6V1B2, PNPLA5, PDPN, ZNF622, SLC22A7, HCAR2, SLC12A9, AKR1C4, PSMA7, PABPN1, MTHFS, TAB2, BBS4, PAK1, SMAD2, VASH1, CEACAM16, NGF, ADGRA2, MBNL2, TIPE1, SMN1, MIF, MUCL3, QSOX1, TRNT1, E2F6, CD300LF, SMAD5, FYB1, XAB2, IRS1, FZD1, PNPLA1, SMAD6, GRIA2, ITSN1, TWF2, ATP2B4, COQ10B, DDX23, PRKCA, POLD1, IL12B, GOT1, IGF2R, CHUK, TAF13, POM121C, SIX3, MGARP, IL12A, PIP5K1A, IRAK3, NELFA, CALM1, ITGB7, CLASP2, PSMD6, PCK2, DAD1, EIF6, MAP3K5, ADCY8, WNT10B, BTK, JUP, DGKQ, ENO3, ST3GAL1, ATG5, CTSF, SYNPO, NLRP7, PRKCG, ZCCHC12, LCE1E, WFS1, MALT1, CDC42, RPTOR, ZFP36L2, RREB1, RNF19A, NOTCH4, BRIP1, E2F4, WNT2, KCNMB2, SLIT3, MUSK, SDC1, BCAS3, PYCARD, CXCL3, EPB41L3, SLC30A4, RORA, FLVCR1, CFI, UBE2V2, TCF4, OR2J2, PSMD5, SRSF12, FASTK, TK1, TMED2, PRKCH, CPNE1, SRPK1, STIL, ANXA4, WNT3A, CCR7, OAZ3, IFT25, SNRPD3, CREB5, PKHD1, HCN1, ERCC4, AURKAIP1, NFKBIL1, TNNT2, NCOA6, ORC2, TRPM4, NUP160, TATDN3, RIMS1, NXF2, FCHSD1, CYP27A1, SIAH2, GBP1, GYPC, NXF3, CNOT6L, SYK, CREBBP, IGF1R, MFN2, MIOS, SYVN1, PXK, ITPR1, CLSTN1, AMOT, BOLL, RAB40AL, SYT1, CDH11, DYRK1A, STARD13, SNW1, UFL1, PSEN1, POLR2I, PTK6, EYS, STK4, SMS, DAXX, LMTK2, CLPS, PGK2, NSMCE1, CARD16, DAG1, SAP18, SMC6, CYP26C1, CDCA8, IGF1, PIP4K2B, INPP4A, YTHDF2, RAD51, LRRC70, SESN3, C5AR1, TOMM34, TRAPPC3, STX3, HAS1, CSNK1D, PDZK1, ANK3, PSMD8, SNRPD2, PITPNM2, MUTYH, WNT4, TAF9B, NDUFB3, HSPA4L, AHR, GRB2, LGALS1, APH1A, ESYT2, IFNW1, NSG1, MLLT10, CCL22, NIPBL, TRERF1, B4GALNT2, STX4, TECTA, RAB39A, NTF4, ABCB5, CSNK2A1, SESN2, ATP6V1E2, NR1H4, MAP3K14, CDC123, PGLYRP3, EZH2, MT-ND3, LIMA1, MYH15, ADAM17, MPV17L2, S1PR1, PLA2G6, PITPNM1, XPC, ERCC2, CELF2, MACF1, NODAL, SH3BP1, XDH, ENO4, HES5, TBC1D3, UBC, GNG11, CYP27B1, PLK1, TNKS, PCYT2, OR4D10, TSN, PLA2G4F, CSNK1E, INPP5F, PTK2, ZNF385B, NKX6-1, HSPB1, DMPK, FZD3, CCL21, DCXR, ATG7, INHBA, ERCC3, FOXO1, PPIAL4F, BAG3, GAD1, PSMA5, WDR5B, SLC36A1, BBS7, ADAMTS12, LIPH, AGR2, RAPGEFL1, LEMD3, ASPN, TAGLN, AWAT1, SRSF2, RPRD1A, RCC2, CEMP1, PRSS3, NKX3-1, MADCAM1, EZR, KIT, PPP1R11, RAP1B, TMED7, DRC3, BCL2L2, TNNI3K, TIMP3, HIF1AN, CCND1, E2F1, TRAF6, CCL13, GTF2A1L, SRPRB, FAT1, HS2ST1, NKD1, HELQ, PTPA, CCNO, LY6G6F, CYP1B1, CD47, SRPX2, RAB27A, CA6, RNF4, KCNK16, CREB3L3, HPRT1, DSCAM, TRAK2, TBC1D8B, UBB, NLE1, TBX1, TP63, SYT4, PLAUR, KIF23, KCNH2, RACGAP1, CD81, AKT3, OR2I1, UHMK1, CLIP3, PROX1, MT-ND2, FBXL18, PIGQ, SLC38A10, RANBP2, LY6K, KCTD13, LBR, PLA2G4D, C5AR2, VPS13C, RPL17, TRAF3, COL2A1, RNF111, CCR1, LMOD3, NDUFV1, CLIC2, EXOSC7, NDFIP1, OPRK1, SV2B, CCNY, HPR, SLC22A12, MUC1, SNRPD1, ADARB1, BCAT2, DGKK, PTK2B, NLRC3, LBP, UNC119B, FASLG, AP2S1, MAPK3, TAS2R1, PARP12, EGLN2, GPER1, PIK3R1, CD34, CXADR, ARFIP1, SMAD3, ANGEL2, HMGXB4, ATRX, SASH1, ELANE, SMAD7, JAG1, S100A10, PSMB4, ARID5B, HOXA11, TAB1, DHX33, SOCS1, LDLR, TFRC, CREB3L4, RIPK1, RAE1, LATS1, CYP46A1, STK24, RPL30, BCL2L10, CARD14, GTF2H1, EPHB2, PTK7, ISG15, LLGL1, PDE8B, DUSP23, FGFR1, TAF1D, CHMP1B, KAT14, PLK3, FGA, RTEL1, RAB11A, UQCRFS1, REST, CDH23, AQP4, EIF3B, PSMD4, TUBG1, ADRA2A, CCDC88B, SCN5A, ALOX15B, PDGFA, CCL25, STX2, GOLGA7, MRPS5, ALDH1B1, MYD88, CEP55, EXT1, DMD, MRPL41, MINK1, RPS27A, DSP, PLSCR1, CYBB, POF1B, GFUS, RPL27A, HLA-C, XBP1, PRKD1, RPS3, GSTO1, CTSS, RPS27, YAF2, DAB2IP, H2BC1, SPOCK1, PLPP2, SYT3, DLD, SFRP1, SOD2, FBXO7, CCDC88A, SACK1D, ZNF141, BANF1, NOG, CEP57, IFNB1, PPP1R8, CLTC, EPB41L2, MYMX, COA8, TSPAN4, MUC17, MYC, PRKAR1A, CASP8, MACROH2A2, RPL14, PSMD9, UBASH3B, PLA2G4C, MRPL28, CDKN2A, SUCO, ABCA3, GTF2H4, LAMP2, FLT3, EPRS1, VPS35, NHERF1, NUDT15, EPPK1, STX5, PDIA6, CASP5, ARHGEF15, DVL2, RPS28, EIF1, CASQ2, FLT3LG, CMC4, NDUFV2, PPP1R27, HPN, TEX19, FADS1, ACACA, NTF3, ASAP3, ATP6V0B, TRIM32, SERPINB3, GEMIN5, PSMD3, IGF2, PLA2G15, DCANP1, CACNG2, SSH1, TSLP, NLRP3, ADH7, TOB1, PARD6A, PDPK1, EPHA10, RAD18, TNF, KAT5, PAK3, NLRP4, EHD1, ARFGAP2, MT-ND6, CBLB, DISC1, EXOSC5, PATL1, PAK4, KIF3A, SLC8A1, TCOF1, SPAST, MSR1, GDF3, DAPK3, BMS1, MYOC, SLC6A12, EFNB3, PPP3CB, SREBF1, HFE, HMOX1, STAT1, NKX2-5, TIPIN, GADD45G, GABRE, FGF6, RBPJ, LEF1, H1-5, STX11, SPDEF, SKOR1, VCY, IL36RN, FGFR3, FPGT, CDC23, NOCT, OMG, ADCY3, PAF1, CLN6, IFNL4, C1QTNF4, MYO5A, SYT13, LHB, IGFLR1, FGB, IKZF1, LYN, CCNB1, ANKRD1, RPL39L, CENPE, CYP51A1, RPL11, WHRN, PXN, GRIN2A, MACROH2A1, QTRT1, ATG3, GPBP1, MAGOH, WNT3, ITGAV, RPH3A, NFKB1, FGF17, DHX34, ROMO1, NR0B1, RUNX1T1, ESR2, CREB1, NLRP5, ADCYAP1, LY6G6D, BOK, MAP1LC3B, PTPRU, CYP8B1, TAF5L, TXK, SENP6, PER2, ZIC3, GJA1, DAPK2, ADIG, NSF, ADRA1A, IFI16, ARRB1, CARNS1, RRM1, GGT7, SLC25A45, VAPB, RAET1E, ADCY5, SLC25A17, PGK1, AKT2, PBX4, STARD10, CYP2A7, SLIT2, SULT2B1, EED, NUP155, ABCA1, DRD2, SURF4, JAM2, CLEC7A, FGD6, ABTB1, TBK1, CASP4, STAG3, FTSJ3, ARHGEF28, TRAPPC2L, ATP1A2, PLA2G4E, NR2F1, DYNC2LI1, CYP2D7, TANK, PKIB, CARD11, TBC1D8, RAC1, NTMT1, BCAP31, MRPL15, SCUBE1, CSNK2B, NECAB2, KLK7, RASGRP2, NEUROD1, CDKN2D, AP4B1, LARS1, ADCY9, CREB3L2, TNFRSF8, STAP1, BAK1, TSPYL2, CLEC16A, NMUR2, S100A11, B3GALT6, RPL15, SLC6A6, ARHGDIA, PARD6B, PPARGC1B, ITGB3, TBC1D17, PLCB1, VMA12, POM121, TMEM203, KMT2B, PPAT, TNFSF15, CLEC3B, EIF4E, TNFSF11, GATA6, MYO6, MAP3K20, SLC22A11, INO80, SLC12A7, H1-8, LCE3C, ZDHHC12, COG3, CSNK2A2, FZD5, PUM1, FDFT1, PDXP, WTAP, NR2F2, RTN4R, LRRK2, UGT1A9, ANXA1, SLC22A1, NUP188, ERBB2, APBB1, CUL2, GADD45B, CFL2, ODAM, PLS3, RXRG, PRKCI, ZFYVE9, CD40LG, DHX35, ZNF260, MAFB, ZNF580, EXOSC4, ANK2, ME1, AGL, NT5C3A, RPS19, PRKCD, DCC, MAP2K5, PIEZO1, ERCC1, NUP43, SLC25A6, ADSS2, RHBG, METTL3, SKIL, CCL14, GSTK1, TNFSF18, PLA2G1B, IL10, IL18R1, GABRR2, COL3A1, STAT5B, RIOK3, TPP1, FARSB, STOX1, INSR, TNK2, TACSTD2, NTSR2, FRMD5, SRMS, RBMXL1, UBE2E1, CD36, SNRNP70, IL6R, POLH, SRXN1, HSPH1, ATF5, PRKCE, GRK2, NDUFB4, CCDC88C, NUF2, RBM8A, CD38, KDR, SEMA3C, KIF3B, NPTX2, STRA6, RIGI, CCL4, HGS, MAP4K1, MAVS, KCNN1, TNNC1, PPEF1, MAP2K2, CHEK1, MDM2, TMSB4X, UGCG, RAB29, PICK1, ENG, UFD1, KCNJ1, ALDH7A1, JPT1, PRSS12, PLPP4, PRKCB, FZD6, CFH, SULF2, TNFRSF10D, MAN2C1, PARP9, HK3, ST3GAL2, GABARAPL2, SPI1, DLG4, DDX5, GPLD1, MUC5B, CDH4, VWF, RILPL2, HOXA1, DNMT3L, COX14, DHX37, CPTP, EGFR, OAT, SELENOI, HAMP, MAGEA3, ERBB3, DUSP26, FXYD4, LPAR5, FRZB, CHAD, ADCY6, FLRT1, RBBP4, SORT1, NPC1L1, PDGFB, SORL1, F2RL1, POLR2J, ARHGAP35, CARD9, WAPL, ZNF268, RAB12, INPP5B, TM9SF4, TFIP11, ATP6V1B1, MIGA1, NUP153, WNT7A, SCAP, YWHAH, KLF10, FOSL1, PRKCQ, LDHA, ATP5F1D, APC2, NTRK1, VDAC1, THEM5, MC1R, SCN1B, TBL1X, VCP, SLC30A8, PRKACG, P2RX7, ALDH1A3, LMTK3, RPL18, ESAM, STX6, BEX2, MT1X, SOX9, PARD3, GP1BA, GATA5, ZRANB3, CDH2, CDH13, PLPP5, S1PR2, RELA, RYR2, TTBK1, EHD2, SERPINE1, AGAP2, SERPINA1, CCR2, FASN, APOE, CDC42EP1, B3GNT5, NOS3, PAQR3, KCNH1, TOPBP1, PLK2, JSRP1, SPSB4, RAG1, TGFBR2, CXCL8, FERMT2, PSMD2, JAG2, BIN1, SEPHS1, PGC, IQSEC2, TMEFF2, PRSS8, TCF7L2, CEP72, PCSK1N, CAP2, PMM2, IRAK1, VPS4B, SYNRG, ECM1, MTOR, PPIAL4G, ARC, ARHGAP44, EIF2S1, OPN1LW, RPS2, AKT1, CLPX, PIK3CD, SMAD4, MYRF, JUN, GTF2B, CUL3, COMMD1, RILP, BMPER, ITGB1, LRRTM1, MRPL16, FLRT3, APOL1, NDC80, VPS37A, ENO1, ING4, DOC2A, NHEJ1, ZNF12, HGF, MYO9B, HMMR, COBLL1, LOXL1, GGCT, FZD9, GPC4, GPR119, NR4A3, NET1, LCE1D, MYBBP1A, WNT11, TNR, HLA-E, ADIPOQ, RPA1, INPP5K, SERPINB5, DCAF8, PIK3R2, GPAT2, IKZF3, IL12RB2, PLD2, CHP2, RDH10, PSME3, PPARGC1A, ARIH2, DRD3, CCL3L1, TOMM70, AKR1C1, CA7, GAPDH, ISG20, SPTLC2, ECT2, PSMA1, VASP, CHSY1, NPHP3, SALL1, CHCHD10, MAP2K1, PLCD4, PSMD7, PACSIN1, MBIP, MRPS7, DHX9, CDH1, IL20RA, CEP192, CAPN2, FGD2, REPS2, CDC26, CSN1S1, FOS, IRAK4, CRHR2
